Paper: PMC7409490 (part 1 of 5)
Gene lists read by software from the paper's tables and supplementary files (Rummagene). Names were converted to human gene symbols, whatever the organism studied; row order is not kept.

Column: 13045_2020_933_MOESM2_ESM.xlsx-Table_S6-Unnamed_0
Caption: Fifty two NDMM patients were consented with IRB approval for bone marrow aspirates for CD**1**  Additional file 2. Supplementary Information-2
Genes (118): ABLIM1, ADAM10, AHCY, AHNAK, AIP, ANK3, ANP32A, ARHGAP6, ARID5A, ATP13A2, BACE2, BAMBI, CAST, CCND1, CCND2, CD109, CD79A, CIRBP, CLEC11A, CLPP, CLTA, COL4A6, COX5A, COX7C, CST3, CTSH, DHFR, DSG2, DUSP22, EEF1D, EHD3, ELL, EPDR1, ERCC1, ERN1, ETFA, ETS1, ETV1, FAH, FER, FGFR3, GALT, GPM6B, GULP1, IL6R, ILF3, IPO7, ITGB7, ITPKB, IVD, KIT, LAPTM5, LARP6, LCP2, LDHB, LRATD2, LRP12, LRPPRC, LSAMP, LSM4, LSM7, MACROD2, MAF, MAGEC1, MCC, MCTP1, MEIS2, MKX, MPPED2, MTSS1, MX2, MYRIP, NDUFS7, NFIB, NLGN4X, NOL4, NPM1, NTRK2, NUAK1, ODF2, PBX1, PCDH9, PDZRN4, PFKM, PKIG, PML, POLRMT, PRR15, PSMA4, PSMB7, RAPH1, RBMX, RFTN1, RND3, RPL22, RPS6KC1, RUVBL1, SERPINI1, SFN, SHISA2, SLC25A5, SNAPC5, SNRPD2, SNX1, SORT1, SYK, TBC1D16, TBCA, TCEA2, TCFL5, TEAD1, TFAP2C, TFRC, TNFAIP8, TNFRSF14, VDR, VILL, XPOT

Column: 13045_2020_933_MOESM2_ESM.xlsx-Table_S7-Unnamed_0
Caption: Fifty two NDMM patients were consented with IRB approval for bone marrow aspirates for CD**1**  Additional file 2. Supplementary Information-2
Genes (1016): AASDH, ABL2, ACKR2, ACOXL, ACSL1, ACSL4, ADAMTS12, ADAMTS14, ADAP1, ADARB1, ADCY2, ADGRA3, ADSL, AFF4, AFG3L2, AGAP1, AGK, AGPS, AGTPBP1, AHCTF1, AIG1, AJAP1, AKAP1, AKAP10, AKAP13, AKR1C3, ALDH6A1, ANAPC4, ANGEL2, ANKIB1, ANKRD44, ANKRD50, ANTXR1, APLP2, APOBEC3G, APOOL, AQR, ARAP3, ARFGEF3, ARHGAP25, ARHGAP4, ARHGEF2, ARHGEF3, ARL5A, ARSB, ASB10, ASH1L, ASPH, ASPHD1, ASXL1, ASXL2, ATP2A2, ATP2A3, ATP5MG, ATP8B1, ATP8B2, ATR, ATXN1, AUTS2, AVPI1, AVPR2, BACE2, BAIAP2L1, BANP, BCAN, BCAR3, BCKDHB, BCL11A, BCL6, BEST2, BHLHE40, BIN1, BIRC5, BIVM, BLOC1S6, BLTP2, BMF, BMP1, BMP7, BOLA1, BOLA3, BPIFA2, BPNT1, BPTF, BTBD10, BTBD3, BTN1A1, BUB1B, C12orf57, C19orf12, C1orf21, C20orf203, C2orf68, C5AR1, CAAP1, CABLES1, CACNA1F, CACYBP, CADPS2, CALHM6, CALML3, CAMK2D, CAMSAP2, CBL, CBR4, CBX5, CCDC110, CCDC125, CCDC14, CCDC50, CCDC6, CCDC85A, CCDC88A, CCND2, CCNG2, CCNL2, CCSAP, CCSER1, CCT3, CD19, CD1D, CD200, CD27, CD46, CD53, CD79A, CD81, CD86, CDC42SE2, CDCA7L, CDH1, CDH23, CDK2AP1, CDK5R2, CDK9, CDKN3, CDX1, CEACAM3, CELF1, CENPF, CENPN, CENPV, CEP164, CEP350, CERK, CFLAR, CHCHD4, CHD9, CHID1, CHRM1, CHRM3, CHSY3, CHTOP, CIMAP1B, CKS1B, CLASP2, CLDN11, CLEC11A, CLIP1, CLIP3, CMBL, CMC2, CMSS1, CNOT10, CNR2, CNST, CNTN4, COBLL1, COL11A2, COL18A1, COL4A3, COL4A4, COL4A5, COL9A2, COP1, CORO1B, COTL1, COX17, COX7B, CPVL, CSPP1, CST3, CTAG2, CTNNA2, CTNNA3, CTSH, CTSS, CTSW, CUL4A, CUX1, CXADR, CXXC5, CYB5R3, CYFIP1, CYGB, CYRIA, DAB2, DAP3, DAPP1, DCBLD1, DDR1, DDRGK1, DENND3, DENND6B, DEPTOR, DET1, DHX30, DIAPH2, DIP2C, DIRAS1, DIS3L2, DIXDC1, DKC1, DLC1, DLG1, DLGAP1, DMRT2, DMXL1, DNAH1, DNAJA4, DNAJC18, DNAJC19, DNAJC27, DOCK1, DOCK10, DPH5, DPM3, DPP7, DRC8, DRC9, DRD5, DSG2, DST, DSTYK, DUSP22, DUSP4, DUSP7, DYNC1H1, EBF1, EBNA1BP2, EDEM3, EEF1D, EFNA1, EGFR, EHD1, EHMT1, EID1, EIF3A, EML4, ENAH, ENO2, ENPP2, ENSA, ENTPD1, ENTPD2, EP300, EP400, EPB42, EPDR1, EPHA8, EPRS1, ERCC1, ERVW-1, ESRRB, ESRRG, ETV1, EXOC3L2, EXOSC10, EZH2, FAH, FAM107B, FAM161A, FAM169A, FAM171A1, FAM171B, FAM178B, FAM20B, FAM222B, FANCI, FBLN2, FBXL16, FBXL18, FBXL7, FBXO6, FBXW10B, FCN1, FER, FGFR3, FGR, FHAD1, FHL1, FIRRM, FLAD1, FLOT1, FLVCR1, FNBP1, FNDC3B, FNIP2, FOXN1, FOXN4, FOXP2, FUT3, FUT8, G2E3, GAB4, GABRB2, GALNT2, GAREM1, GART, GAS2, GATA2, GATA5, GATAD1, GCK, GDF5, GEMIN6, GGA1, GGCX, GINS1, GJB4, GLB1L2, GLIPR2, GMCL1, GNA14, GNAI1, GNAL, GNAO1, GNAS, GOLGA8A, GOLIM4, GON4L, GPATCH2, GPATCH4, GPR173, GPR50, GPR55, GRID1, GRIP1, GRSF1, GSAP, GSDME, GSPT1, GSTO1, GTF2H5, GTPBP4, GUCY1A1, GXYLT1, GYPA, H3-3A, HACD1, HACE1, HAGH, HBG2, HEATR3, HEG1, HELLS, HIPK2, HIVEP3, HLA-B, HLA-DQA1, HLTF, HMGXB4, HMOX1, HNF4A, HNRNPC, HNRNPU, HOXA7, HOXB1, HP1BP3, HPSE, HRH3, HSH2D, HSP90B1, HSPBAP1, HTR2C, ICAM1, IFI27, IFI30, IFNLR1, IFRD2, IFT122, IGF1, IGF1R, IGFBP6, IGLL1, IGSF11, IL21R, IL2RB, ILF3, IMMP2L, INPP4A, INTS3, IPO9, IQCK, IRAK1BP1, IRAK2, ITGB2, ITGB3BP, ITPRIPL1, ITPRIPL2, JADE1, JAG1, JAK2, JAM3, JMJD1C, KAT2A, KCMF1, KCNG2, KCNMB1, KCNN3, KDM4B, KDM5B, KHDC4, KIAA1217, KICS2, KIF11, KIF21B, KLF10, KLHL20, KLHL6, KLK11, KLK4, KMT2C, KRABD3, L3MBTL4, LAMC1, LAPTM5, LARP4B, LARP6, LCNL1, LDHB, LDLRAD4, LDLRAP1, LGALS8, LGMN, LIG3, LILRA2, LIMK2, LMLN, LMX1A, LONP2, LPAR5, LPCAT2, LRATD2, LRBA, LRP12, LRP6, LRP8, LRPPRC, LRRC1, LRRC25, LRRC32, LRRC43, LRRK2, LSAMP, LSM4, LSP1, LUC7L3, LY9, LYAR, LYN, LYZ, LZTFL1, LZTS2, MACROD2, MAN1A1, MAN1C1, MAP1LC3A, MAP2, MAP3K5, MAP4K4, MAPK1, MAPK12, MAPKAPK5, MATR3, MBNL2, MCAM, MCC, MCM3, MCM6, MCTP2, MCTS1, MDM2, MDN1, MECR, MED25, MEGF11, MEIS1, METRN, METRNL, MGLL, MGST3, MICOS13, MID1, MIEF1, MKX, MLLT3, MOB3A, MORC1, MORC2, MPPED2, MRPL1, MRPL34, MRPL55, MSANTD2, MSH2, MSI2, MSRB3, MTDH, MTF2, MTPAP, MTSS1, MTUS1, MXRA7, MXRA8, MYEF2, MYH10, MYO6, MYOC, MYOZ3, MYRIP, NAA25, NAA38, NAP1L1, NAV1, NBEA, NCAM1, NCEH1, NCF4, NCLN, NCOR2, NDC80, NDE1, NDNF, NDUFA12, NDUFA13, NDUFA3, NDUFB2, NDUFB3, NDUFB7, NDUFS2, NEB, NEDD9, NEO1, NES, NFATC2IP, NFKBIZ, NIFK, NIT2, NKX6-3, NLRC5, NLRP12, NLRP7, NME1, NME4, NOD2, NOL9, NOM1, NPC2, NR3C1, NRG3, NRIP1, NSD1, NSL1, NSUN6, NTPCR, NUCKS1, NUDT3, NUDT5, NUP62, NUP88, NUTM1, OCLN, OGA, OPTN, OSBP2, OSGEPL1, OTOGL, OTUB1, OVOL1, OXLD1, OXR1, OXSM, PACRGL, PACSIN2, PADI1, PALLD, PAPOLA, PAPOLG, PARD3, PARP8, PARVG, PASK, PAXBP1, PBX1, PCGF5, PCSK5, PDCD6, PDE4B, PDE4DIP, PDLIM7, PDP2, PDZRN4, PEX19, PFDN2, PFDN5, PFKFB3, PHB1, PHF21A, PHLDB1, PIAS3, PIEZO1, PIGC, PIGG, PILRA, PIRT, PKIG, PKLR, PKN3, PKP1, PLA2G4A, PLAC8, PLAUR, PLCB1, PLCL1, PLEKHA6, PLEKHF1, PLK5, PLPP1, PLS3, PLXNC1, PMEPA1, PML, PMS1, PNKD, POLA1, POLH, POLR1B, POLR3B, POLR3G, POLR3K, POP4, POU2F2, PPAT, PPHLN1, PPIA, PPM1H, PPP1R14B, PPP1R16B, PPP2R2A, PPP6R3, PRCC, PRCD, PRDM12, PRDM15, PRICKLE2, PRKAR2A, PRKCA, PRKCB, PRPF38B, PRPH2, PRR11, PRR15, PRSS21, PRSS33, PRSS8, PRTFDC1, PRXL2A, PSAPL1, PSMB4, PSMB9, PSMD11, PSMD4, PTAFR, PTCD3, PTEN, PTGDS, PTPN22, PTPRC, PTPRG, PTPRK, PTPRM, PUS7, PXDN, PXK, PYCR2, QTRT1, R3HDM4, RAB14, RAB21, RAB26, RAB2A, RAB30, RAB36, RAB40B, RAB6B, RABGAP1L, RADX, RAI1, RALGPS1, RALGPS2, RAP1A, RAPGEF2, RAPGEF5, RASA2, RASSF2, RASSF6, RAVER2, RBBP5, RBFOX2, RBM15, RBM39, RBM8A, RBMS1, RBMS3, RBMX, RC3H2, RCN3, RCSD1, RELN, REX1BD, RFK, RFTN1, RFX5, RGCC, RGS10, RGS5, RHAG, RHOD, RHOF, RHOH, RIMS3, RIOK3, RNASEH2C, RND3, RNF208, RNF213, RNPEP, RO60, ROMO1, RPH3A, RPL35A, RPN2, RPRD2, RPS10, RPS21, RPS6KC1, RPS7, RRAGD, RRAS2, RRBP1, RRM2, RRP15, RTN4, RTN4R, RTP4, RUFY3, S1PR2, SAMD12, SAMHD1, SAXO1, SCD5, SCFD2, SCLT1, SCN3A, SCN8A, SCTR, SDHAF4, SDHC, SDK2, SEC24A, SEL1L3, SEMA4D, SEMA6A, SERPINA1, SETBP1, SETD6, SETX, SEZ6L2, SF1, SF3B1, SFI1, SGK1, SGTB, SH3BGR, SH3BP5, SH3RF1, SHC1, SHISAL2A, SHQ1, SHROOM3, SIAE, SKAP2, SLC12A9, SLC15A3, SLC16A3, SLC16A6, SLC16A7, SLC1A7, SLC22A23, SLC22A7, SLC24A2, SLC25A44, SLC2A3, SLC35D2, SLC35F2, SLC36A1, SLC3A2, SLC43A3, SLC4A1, SLC7A7, SLC9D1, SLCO3A1, SLCO4A1, SLCO5A1, SLF2, SLITRK5, SMAP2, SMARCA4, SMARCC1, SMPDL3B, SMYD2, SNAP29, SNRPD1, SNRPD2, SNRPF, SNTB1, SNX1, SNX9, SOCS7, SORBS2, SP4, SPATA32, SPEN, SPINK2, SPINK4, SPRED2, SPRING1, SPSB1, SPTAN1, SRFBP1, SRPK2, SRSF4, SSR2, ST14, ST3GAL6, STAB1, STAG2, STING1, STMN1, STRBP, STXBP6, SULF2, SULT1A1, SUMF1, SVIL, SWAP70, SYK, SYN1, SYNE2, SYNGR3, SYNJ2, SYT1, TAF3, TAGAP, TANC2, TANK, TARBP1, TASOR2, TBC1D16, TBX5, TBXAS1, TCAIM, TCEAL2, TCF3, TCIRG1, TDRKH, TEAD1, TEK, TENT4B, TFE3, THEM4, THEMIS2, THOC2, TIPIN, TJP1, TLCD4, TLR8, TM7SF3, TMCC3, TMCO1, TMCO4, TMEM107, TMEM117, TMEM14A, TMEM156, TMEM182, TMEM184B, TMEM185B, TMEM192, TMEM245, TMEM41A, TMEM50B, TMEM9, TMPO, TNFRSF18, TNFRSF4, TNPO1, TOMM40L, TOP3B, TOR1AIP1, TOR3A, TOX, TPK1, TPM4, TPST2, TPX2, TRA2A, TRANK1, TRAPPC10, TREML4, TRERF1, TRIM2, TRIM29, TRIM50, TRMT1, TRMT6, TRMT9B, TRPS1, TRPV2, TSHZ1, TSLIG3A, TTBK1, TTBK2, TTC39A, TTLL7, TUBGCP6, TXNL1, TYMP, UBN2, UBXN2A, UBXN8, UCK2, UCKL1, UCMA, UFC1, UHRF1, URI1, USP1, USP12, USP14, USP31, USP42, USP48, USP6, UTS2R, UXS1, VARS1, VGLL2, VIPR1, VPS28, VPS45, VWA1, WASF3, WDFY3, WDFY4, WDR12, WDR19, WDR4, WDR6, WDR93, WEE1, WFIKKN2, WWC3, XYLT1, YARS1, YIF1B, ZBTB35, ZBTB37, ZBTB38, ZBTB8A, ZC3H12D, ZC3H8, ZCCHC14, ZCCHC24, ZCCHC7, ZDHHC20, ZER1, ZFAT, ZFC3H1, ZFYVE21, ZMIZ1, ZMYND19, ZMYND8, ZNF124, ZNF217, ZNF232, ZNF26, ZNF280B, ZNF367, ZNF432, ZNF451, ZNF479, ZNF503, ZNF551, ZNF621, ZNF658, ZNF678, ZNF717, ZNF789, ZNF804A, ZNF81, ZNF827, ZNF862, ZNRF3, ZSCAN30

Column: 13045_2020_933_MOESM2_ESM.xlsx-Table_S7-Unnamed_13
Caption: Fifty two NDMM patients were consented with IRB approval for bone marrow aspirates for CD**1**  Additional file 2. Supplementary Information-2
Genes (695): ABL2, ACKR2, ACOXL, ACSL1, ADAMTS12, ADAMTS14, ADAP1, ADARB1, ADCY2, ADGRA3, AGAP1, AHCTF1, AJAP1, AKAP10, AKAP13, ANAPC4, ANKRD44, APLP2, APOBEC3G, ARAP3, ARFGEF3, ARHGAP4, ARHGEF2, ARL5A, ARSB, ASB10, ASH1L, ASPHD1, ASXL1, ASXL2, ATP2A2, ATP2A3, ATXN1, AVPI1, AVPR2, BCAR3, BCL11A, BCL6, BEST2, BIN1, BIRC5, BIVM, BLTP2, BLTP3A, BMP1, BMP7, BPIFA2, BPNT1, BPTF, BTBD10, BTN1A1, BUB1B, C12orf57, C1orf21, C20orf203, C2orf68, C5AR1, CABLES1, CACNA1F, CACYBP, CADPS2, CALHM6, CALML3, CAMK2D, CBR4, CBX5, CCDC110, CCDC14, CCDC6, CCDC85A, CCDC88A, CCNG2, CCNL2, CCSER1, CD1D, CD46, CD48, CD79A, CD81, CD86, CDCA7L, CDH1, CDH23, CDK2AP1, CDK5R2, CDKN3, CDX1, CEACAM3, CENPF, CENPN, CENPV, CEP350, CHCHD4, CHD9, CHID1, CHRM1, CHSY3, CHTOP, CIMAP1B, CLDN11, CLEC11A, CLIP3, CMBL, CMC2, CMSS1, CNOT10, CNR2, COBLL1, COL11A2, COL18A1, COL4A5, COL9A2, COTL1, CRBN, CST3, CTAG2, CTNNA3, CTSH, CTSS, CTSW, CUL4A, CUX1, CXADR, CXXC5, CYB5R3, CYGB, CYRIA, DAB2, DCBLD1, DDR1, DDRGK1, DENND6B, DEPTOR, DIRAS1, DIXDC1, DKC1, DLC1, DLG1, DLGAP1, DMRT2, DMXL1, DNAH1, DNAJA4, DNAJC18, DOCK1, DPM3, DRD5, DSG2, DST, DUSP22, DUSP7, EBF1, EDEM3, EFNA1, EFNB3, EGFR, EIF3B, ENAH, ENO2, ENTPD1, ENTPD2, EP400, EPB42, EPHA8, EPRS1, ERCC1, ESRRB, ESRRG, ETV1, EVI5, EXOC3L2, EZH2, FAH, FAM107B, FAM171A1, FAM178B, FAM20B, FAM222B, FANCI, FBLN2, FBXL16, FBXL18, FBXL7, FBXW10B, FCN1, FER, FGFR3, FGR, FHAD1, FHL1, FLAD1, FLOT1, FLVCR1, FNBP1, FNDC3B, FNIP2, FOXN1, FOXN4, FOXP2, FUBP1, FUT3, GAB4, GABRB2, GALNT2, GAS2, GATA2, GATA5, GATAD1, GCK, GDF5, GGA1, GINS1, GJB4, GLB1L2, GLIPR2, GMCL1, GNA14, GNAI1, GNAL, GNAO1, GPATCH4, GPR173, GPR50, GPR55, GRID1, GRIP1, GRSF1, GSDME, GSPT1, GUCY1A1, GYPA, HAGH, HBG2, HEATR3, HEG1, HELLS, HIPK2, HIVEP3, HLA-DQA1, HMGXB4, HMOX1, HNF4A, HNRNPC, HNRNPD, HNRNPU, HOXB1, HP1BP3, HRH3, HSP90B1, IFI30, IFNLR1, IFRD2, IFT122, IGF1, IGF1R, IGFBP6, IGLL5, IL21R, ILF3, IMMP2L, IQCK, IRAK1BP1, IRAK2, ITGB2, ITPRIPL1, JADE1, JAK2, JAM3, JMJD1C, KAT2A, KCNG2, KCNMB1, KCNN3, KDM4B, KDM5B, KHDC4, KICS2, KIF11, KIF14, KIF21B, KLF10, KLHL20, KLK11, KMT2C, KRABD3, L3MBTL4, LAMC1, LARP4B, LARP6, LCNL1, LDLRAD4, LGMN, LIG3, LILRA2, LIMK2, LONP2, LPAR5, LPCAT2, LRATD2, LRP12, LRP6, LRRC25, LRRC32, LRRC43, LRRK2, LSM4, LSP1, LUC7L3, LY75, LY9, LYN, LYZ, LYZL1, LZTS2, MAGI3, MAN1A1, MAP2, MAP6, MAPK1, MAPK12, MATR3, MCAM, MCC, MCM3, MCM6, MCTP2, MCTS1, MED25, MEGF11, MEIS1, METRN, METRNL, MGLL, MIEF1, MKX, MLLT3, MORC1, MPPED2, MRPL1, MRPL34, MSH2, MSI2, MSRB3, MTF2, MTSS1, MTUS1, MXRA7, MXRA8, MYEF2, MYO6, MYOC, MYOZ3, MYRIP, NAA38, NANOS1, NAP1L1, NAV1, NBEA, NCAM1, NDNF, NDUFA13, NDUFA3, NDUFB2, NDUFB3, NDUFB7, NDUFS2, NES, NFATC2IP, NFKBIZ, NIFK, NIT2, NKX6-3, NLRC5, NLRP12, NME4, NOD2, NOL9, NPC2, NR3C1, NRG3, NRIP1, NSD1, NTPCR, NUCKS1, NUDT5, NUFIP2, NUP62, NUP88, NUTM1, OGA, OPTN, OSBP2, OTUB1, OVOL1, OXR1, OXSM, PACRGL, PACSIN2, PADI1, PALLD, PARD3, PARVG, PASK, PAXBP1, PCGF5, PCSK5, PDCD6, PDLIM7, PDP2, PDZRN4, PEX19, PFKFB3, PHB1, PHLDB1, PIAS3, PILRA, PIRT, PKIG, PKLR, PKN3, PKP1, PLA2G4A, PLAC8, PLAUR, PLCL1, PLEKHA6, PLK5, PLRG1, PLS3, PLXNC1, PMEPA1, PML, PNKD, POLA1, POLH, POLR3K, PPIA, PPP1R14B, PPP2R2A, PPP6R3, PRC1, PRCD, PRDM12, PRKCA, PRKCB, PRPH2, PRR11, PRR15, PRSS21, PRSS33, PRSS8, PRTFDC1, PSAPL1, PSMB4, PSMB9, PSMD4, PTAFR, PTCD3, PTEN, PTGDS, PTPN22, PTPRG, PUS7, PXDN, PYCR2, QTRT1, RAB14, RAB21, RAB26, RAB30, RAB40B, RAB6B, RABGAP1L, RADX, RAI1, RALGPS1, RAP1A, RAPGEF2, RAPGEF5, RASA2, RASSF2, RBBP5, RBFOX2, RBM39, RBMS1, RCN3, REX1BD, RFK, RFTN1, RFX5, RGCC, RGS10, RHAG, RHD, RHOD, RHOH, RIMS3, RIOK3, RNASEH2C, RND3, RNF208, RNF213, RNPEP, RO60, ROMO1, RPL35A, RPS10, RPS7, RRM2, RTN4R, RTP4, RUFY3, S1PR2, SAFB, SAMD12, SAMHD1, SAR1B, SAXO1, SCD5, SCTR, SDHAF4, SDHC, SDK2, SEL1L3, SEPHS1, SERPINA1, SETBP1, SEZ6L2, SF1, SF3B1, SGK1, SGTB, SH3BP5, SHCBP1, SHISAL2A, SLC12A9, SLC15A3, SLC16A7, SLC1A7, SLC22A23, SLC22A7, SLC24A2, SLC25A44, SLC2A3, SLC35D2, SLC35F2, SLC36A1, SLC3A2, SLC4A1, SLC4A1AP, SLC7A7, SLC9D1, SLCO3A1, SLCO4A1, SLCO5A1, SLF2, SLITRK5, SMAP2, SMARCA4, SMARCC1, SMPDL3B, SNAPIN, SNRPA1, SNRPD1, SNX1, SOCS7, SORBS2, SPINK2, SPINK4, SPRED2, SPSB1, SPTAN1, SRFBP1, SRSF4, SSR2, ST14, ST3GAL6, STAB1, STAG2, STMN1, STXBP6, SULF2, SULT1A1, SVIL, SYK, SYN1, SYNE2, SYNJ2, TANC2, TARDBP, TASOR2, TBC1D16, TBX5, TBXAS1, TCEAL2, TCF3, TCIRG1, TDRKH, TEAD1, TEK, TFE3, THOC1, THOC2, TLR8, TM7SF3, TMCC3, TMCO1, TMCO4, TMEM107, TMEM156, TMEM182, TMEM184B, TMEM245, TMEM9, TMPO, TNFRSF18, TNFRSF4, TOP2A, TOR3A, TPK1, TPM4, TPST2, TPX2, TRA2A, TRANK1, TRAPPC10, TREML4, TRERF1, TRIM29, TRIM50, TRPV2, TTBK1, TTC39A, TTLL7, TUBGCP6, TYMP, UBE2T, UBXN8, UCKL1, UCMA, UFC1, UHRF1, UNC13B, URI1, USP1, USP12, USP17L1, USP31, USP7, VARS1, VGLL2, VIPR1, VPS28, VPS45, VWA1, WDFY3, WDFY4, WDR19, WDR6, WDR93, WEE1, WFIKKN2, WWC3, WWP1, XYLT1, YARS1, YARS2, YIF1B, ZBTB20, ZBTB37, ZBTB8A, ZC3H12D, ZC3H8, ZCCHC14, ZCCHC7, ZDHHC20, ZER1, ZFAT, ZFC3H1, ZFYVE21, ZMIZ1, ZNF124, ZNF217, ZNF26, ZNF264, ZNF367, ZNF451, ZNF479, ZNF551, ZNF678, ZNF717, ZNF804A, ZNF81, ZNRF3, ZSCAN30

Column: 13045_2020_933_MOESM2_ESM.xlsx-Table_S7-Unnamed_20
Caption: Fifty two NDMM patients were consented with IRB approval for bone marrow aspirates for CD**1**  Additional file 2. Supplementary Information-2
Genes (650): ABL2, ACKR2, ACOXL, ACSL1, ADAMTS12, ADAMTS14, ADAP1, ADARB1, ADCY2, AGAP1, AHCTF1, AJAP1, AKAP10, ANAPC4, ANKRD44, APLP2, APOBEC3G, ARAP3, ARFGEF3, ARHGAP4, ARHGEF2, ARL5A, ARSB, ASB10, ASH1L, ASPHD1, ASXL1, ASXL2, ATP2A2, ATXN1, AVPI1, AVPR2, BCAR3, BCL6, BEST2, BIN1, BIRC5, BIVM, BLTP2, BMP1, BMP7, BPIFA2, BPNT1, BPTF, BTBD10, BTN1A1, BUB1B, C12orf57, C1orf21, C20orf203, C2orf68, C5AR1, CAAP1, CACNA1F, CACYBP, CADPS2, CALHM6, CALML3, CAMK2D, CBX5, CCDC110, CCDC14, CCDC6, CCDC85A, CCDC88A, CCNG2, CCNL2, CD1D, CD46, CD48, CD53, CD79A, CD81, CD86, CDCA7L, CDH1, CDH23, CDK2AP1, CDK5R2, CDKN3, CDX1, CEACAM3, CENPF, CENPN, CENPV, CEP350, CFAP92, CHD9, CHID1, CHRM1, CHSY3, CHTOP, CIMAP1B, CKS1B, CLDN11, CLEC11A, CLIP3, CMBL, CMC2, CMSS1, CNOT10, CNR2, COBLL1, COL11A2, COL18A1, COL4A5, COL9A2, COTL1, CRBN, CST3, CTAG2, CTSH, CTSS, CTSW, CUL4A, CUX1, CXADR, CXXC5, CYB5R3, CYGB, CYRIA, DAB2, DCBLD1, DDR1, DDRGK1, DENND6B, DEPTOR, DIRAS1, DIXDC1, DKC1, DLC1, DLG1, DLGAP1, DMRT2, DMXL1, DNAH1, DNAH14, DNAJA4, DNAJC18, DNAJC19, DOCK1, DPM3, DRD5, DSG2, DST, DUSP7, EBF1, EDEM3, EFNA1, EFNB3, EGFR, EID1, EIF3A, EIF3B, ENAH, ENO2, ENTPD1, ENTPD2, EP400, EPB42, EPHA8, EPRS1, ERCC1, ERVW-1, ESRRB, ESRRG, ETV1, EVI5, EXOC3L2, EZH2, FAH, FAM107B, FAM171A1, FAM178B, FAM20B, FAM222B, FANCI, FBLN2, FBXL16, FBXL18, FBXL7, FBXO28, FBXW10B, FCN1, FER, FGFR3, FGR, FHAD1, FHL1, FLAD1, FLOT1, FNDC3B, FNIP2, FOXN1, FOXN4, FOXP2, FUT3, GAB4, GABRB2, GAS2, GATA2, GATA5, GATAD1, GCK, GDF5, GGA1, GINS1, GJB4, GLB1L2, GLIPR2, GMCL1, GNA14, GNAI1, GNAL, GNAO1, GOSR2, GPATCH4, GPR173, GPR50, GPR55, GRID1, GRIP1, GRSF1, GSDME, GSPT1, GUCY1A1, GYPA, HAGH, HBG2, HEATR3, HEG1, HELLS, HIPK2, HIVEP3, HLA-DQA1, HMGXB4, HMOX1, HNF4A, HNRNPC, HNRNPD, HNRNPU, HOXB1, HP1BP3, HRH3, HSP90B1, IFI30, IFNLR1, IFRD2, IFT122, IGF1, IGF1R, IGFBP6, IGLL5, IL21R, ILF3, IMMP2L, IQCK, IRAK1BP1, IRAK2, ITGB2, ITPRIPL1, JADE1, JAK2, JAM3, JMJD1C, KAT2A, KCNG2, KCNMB1, KCNN3, KDM4B, KDM5B, KHDC4, KICS2, KIF11, KIF14, KIF21B, KLF10, KLHL20, KLK11, KMT2C, KRABD3, LAMC1, LARP4B, LARP6, LCNL1, LDLRAD4, LGMN, LIG3, LILRA2, LIMK2, LONP2, LPAR5, LPCAT2, LRATD2, LRP12, LRP6, LRRC25, LRRC32, LRRC43, LRRK2, LSM4, LSP1, LUC7L3, LY75, LY9, LYN, LYZ, LZTS2, MAGI3, MAN1A1, MAP2, MAP3K5, MAP6, MAPK1, MAPK12, MATR3, MCAM, MCC, MCM3, MCM6, MCTP2, MCTS1, MEGF11, MEIS1, METRN, METRNL, MGLL, MICOS13, MIEF1, MKX, MLLT3, MOB3A, MORC1, MPPED2, MRPL1, MRPL34, MSH2, MSRB3, MTF2, MTSS1, MTUS1, MXRA7, MXRA8, MYEF2, MYO6, MYOC, MYOZ3, MYRIP, NAA38, NANOS1, NAP1L1, NAV1, NBEA, NCAM1, NDUFA13, NDUFB2, NDUFB3, NDUFB7, NDUFS2, NES, NFATC2IP, NFKBIZ, NIFK, NIT2, NKX6-3, NLRC5, NLRP12, NME1, NME4, NOD2, NPC2, NR3C1, NRG3, NRIP1, NTPCR, NUCKS1, NUDT5, NUFIP2, NUP62, NUP88, NUTM1, OGA, OPTN, OSBP2, OTUB1, OVOL1, OXLD1, OXR1, OXSM, PACRGL, PADI1, PALLD, PARD3, PARVG, PASK, PAXBP1, PCGF5, PDCD6, PDLIM7, PDP2, PDZRN4, PEX19, PFKFB3, PHB1, PHLDB1, PIAS3, PILRA, PIRT, PKIG, PKLR, PKN3, PKP1, PLA2G4A, PLAC8, PLAUR, PLCL1, PLEKHA6, PLK5, PLRG1, PLS3, PLXNC1, PMEPA1, PML, PNKD, POLA1, POLH, POLR3K, PPIA, PPP1R14B, PPP2R2A, PPP6R3, PRC1, PRCD, PRDM12, PRKCA, PRKCB, PRPF38B, PRPH2, PRR11, PRR15, PRSS21, PRSS33, PRSS8, PRTFDC1, PSAPL1, PSMB4, PSMB9, PSMD4, PTAFR, PTCD3, PTEN, PTGDS, PTPN22, PTPRG, PXDN, PYCR2, QTRT1, RAB14, RAB21, RAB26, RAB30, RAB40B, RAB6B, RABGAP1L, RADX, RAI1, RALGPS1, RAP1A, RAPGEF2, RAPGEF5, RASA2, RBBP5, RBFOX2, RBM15, RBM39, RCN3, REX1BD, RFK, RFTN1, RFX5, RGCC, RGS10, RHAG, RHD, RHOD, RHOH, RIMS3, RIOK3, RNASEH2C, RND3, RNF208, RNF213, RNPEP, RO60, ROMO1, RPL35A, RPS21, RPS7, RRM2, RTN4R, RTP4, RUFY3, S1PR2, SAMD12, SAMHD1, SAR1B, SAXO1, SCAND3, SCTR, SDHAF4, SDHC, SDK2, SEL1L3, SERPINA1, SETBP1, SETD6, SEZ6L2, SF1, SF3B1, SGK1, SGTB, SH3BP5, SHCBP1, SHISAL2A, SLC12A9, SLC15A3, SLC16A7, SLC1A7, SLC22A23, SLC22A7, SLC24A2, SLC25A44, SLC2A3, SLC35D2, SLC35F2, SLC36A1, SLC3A2, SLC4A1, SLC7A7, SLC9D1, SLCO3A1, SLCO4A1, SLCO5A1, SLF2, SLITRK5, SMAP2, SMARCA4, SMPDL3B, SNAPIN, SNRPA1, SNRPD1, SNRPD2, SNX1, SOCS7, SPATA32, SPINK2, SPINK4, SPSB1, SPTAN1, SRFBP1, SSR2, ST14, ST3GAL6, STAB1, STAG2, STMN1, STXBP6, SULF2, SULT1A1, SVIL, SYK, SYN1, SYNE2, TARDBP, TBC1D16, TBX5, TBXAS1, TCEAL2, TCF3, TCIRG1, TDRKH, TEAD1, TEK, TFE3, THOC1, THOC2, TLR8, TM7SF3, TMCC3, TMCO1, TMCO4, TMEM156, TMEM182, TMEM184B, TMEM245, TMEM9, TMPO, TNFRSF18, TNFRSF4, TOP2A, TOR3A, TPK1, TPM4, TPST2, TPX2, TRA2A, TRANK1, TREML4, TRIAP1, TRIM29, TRIM50, TRPV2, TTBK1, TTC39A, TTLL7, TUBGCP6, TYMP, UBE2T, UBXN8, UCMA, UHRF1, URI1, USP1, USP14, USP31, VARS1, VGLL2, VIPR1, VPS28, VPS45, VWA1, WDFY3, WDFY4, WDR19, WDR6, WDR93, WEE1, WFIKKN2, WWC3, WWP1, YIF1B, ZBTB20, ZBTB8A, ZC3H8, ZFYVE21, ZNF26, ZNF367, ZNF451, ZNF678, ZNF717

Column: 13045_2020_933_MOESM2_ESM.xlsx-Table_S9-Unnamed_0
Caption: Fifty two NDMM patients were consented with IRB approval for bone marrow aspirates for CD**1**  Additional file 2. Supplementary Information-2
Genes (1209): ABCC4, ABHD14B, ABHD17A, ABI3BP, ACACA, ACACB, ACKR2, ADAM12, ADAMTS12, ADAMTS14, ADAP1, ADAT1, ADGRA1, ADGRA3, ADGRL2, ADTRP, AFG3L2, AGFG1, AGO2, AGPAT3, AGPS, AGTPBP1, AHCTF1, AIG1, AIPL1, AK2, AKAP10, AKAP13, ALG13, ALS2CL, AMMECR1, ANAPC10, ANK3, ANKEF1, ANKFY1, ANKRD50, ANO5, ANP32B, ANPEP, ANTKMT, APOL6, APPL1, AQR, ARAP3, ARFGEF1, ARG2, ARHGAP28, ARHGAP35, ARHGAP42, ARHGAP5, ARHGEF2, ARHGEF28, ARHGEF3, ARHGEF9, ARID1B, ARID4B, ARMH1, ARPC5L, ARRDC4, ARTN, ASB10, ASH1L, ASPSCR1, ASXL1, ATF6B, ATM, ATP13A4, ATP5IF1, ATP5MG, ATP5MJ, ATP8B1, ATXN1, AURKAIP1, AXL, BANK1, BANP, BASP1, BBS2, BBS9, BCAP31, BCL6, BCOR, BIRC5, BMP6, BMP7, BMP8B, BPIFA2, BPTF, BRD3, BRD4, BRD8, BRI3BP, BTBD1, BTBD10, BTBD3, BUD13, C11orf58, C12orf57, C20orf203, C5AR1, C6orf136, CABP1, CABP5, CACNA1F, CACNB1, CACYBP, CADM3, CADPS2, CALML3, CALN1, CAMK1D, CAMK2D, CAPN3, CAPN9, CAPRIN1, CARF, CASK, CASP10, CASP8AP2, CAST, CAV2, CBFA2T2, CBL, CBR4, CBX3, CBX5, CCDC14, CCDC152, CCDC187, CCDC22, CCDC59, CCDC88A, CCL5, CCND1, CCND2, CCNL2, CCNT1, CCNY, CCSER1, CCT3, CCT6A, CD19, CD200, CD226, CD300A, CD36, CD53, CD6, CD79A, CD82, CD99L2, CDC14B, CDC42, CDC6, CDCA7L, CDH23, CDK19, CDK5R2, CDK5RAP2, CDKL3, CDKN1A, CDKN1C, CDKN3, CDX1, CDYL, CEBPG, CELF2, CENPF, CENPN, CENPV, CEP15, CERS5, CERS6, CFAP46, CFAP74, CFAP97, CHD2, CHID1, CHLSN, CHRM1, CHST13, CHSY3, CHTOP, CIRBP, CKAP5, CKS1B, CLCN3, CLDN11, CLIC3, CLIC6, CLIP1, CLMN, CLN6, CLNS1A, CLPP, CLPTM1L, CLSTN2, CLTCL1, CMA1, CMKLR1, CMTM6, CNKSR1, CNKSR2, CNOT10, CNOT6, CNPY3, CNR2, CNTN1, COG5, COL11A2, COPS6, CORO1B, COTL1, COX7B, CPEB4, CPNE8, CPSF3, CREB1, CREB3L1, CREBRF, CREBZF, CRIM1, CRY1, CSNK1D, CSTA, CTNNA1, CTSH, CUL4B, CUL5, CUX1, CXADR, CYB561, CYBC1, CYGB, CYP1B1, DAZAP1, DCAF7, DCBLD1, DCLRE1A, DDAH1, DDHD1, DDR1, DEPTOR, DERL3, DGAT1, DGAT2, DGUOK, DHX30, DIDO1, DIRAS1, DKC1, DLG1, DMD, DNAH1, DNAH3, DNAH7, DNAI2, DNAJA4, DNAJB13, DNAJC1, DNLZ, DOCK1, DOCK3, DPH6, DPM3, DRC9, DRP2, DST, DTD1, DTNA, DUSP18, DUSP22, DUSP7, EBF1, EBNA1BP2, EFNA1, EFTUD2, EGFR, EID1, EIF3D, EIF4E3, EIF4G3, ELOVL7, ENPP2, ENTPD2, EP300, EP400, EPHA4, EPHA6, EPHA8, EPHB6, EPHX2, ERBB4, ERC1, ERCC1, ERI2, ERICH1, ERN1, ESRP1, ESRRB, ESRRG, ETAA1, ETFA, ETS1, EXOC3L2, FAH, FAM117B, FAM120C, FAM133A, FAM178B, FAM20B, FAM228B, FAM241A, FAR1, FAR2, FARS2, FBLN2, FBN3, FBXL18, FBXL6, FBXW10B, FCHO2, FCN1, FER, FFAR2, FGF13, FGR, FHDC1, FHIP2A, FHL1, FLNA, FLVCR1, FLVCR2, FMNL2, FNDC3B, FNIP2, FOXN1, FOXN4, FOXO3, FPGT, FPR1, FRMD6, FRRS1L, FUBP1, FUS, FUT3, FUT6, FUT8, FXR1, FZD8, GADD45GIP1, GALK1, GALNT2, GAREM1, GAS1, GAS2, GATA2, GATAD1, GBGT1, GCC1, GCK, GDAP1, GDF3, GFI1B, GFM1, GFRA3, GGA1, GGCX, GGNBP2, GINS1, GIT2, GJC1, GM2A, GNAO1, GNAS, GNB1, GNL3L, GNPTG, GPATCH2, GPATCH4, GPBP1L1, GPM6A, GPR12, GPR137B, GPR155, GPR173, GPR50, GPR55, GPRC5D, GRB10, GRID1, GRIN2C, GRIN2D, GRPEL1, GSAP, GSPT1, GSTM5, GSTO1, GTF2H4, GTF2H5, GTF3C3, GYPA, H1-7, HABP4, HAGH, HAUS1, HAUS6, HBM, HCK, HDAC1, HDDC2, HEATR1, HEG1, HELLS, HEMK1, HEPACAM, HIF1A, HIVEP3, HLA-B, HLA-DMA, HLA-DOA, HLA-DPB1, HLA-DQB2, HMGCR, HNF4A, HNRNPC, HNRNPD, HNRNPLL, HNRNPM, HOMER1, HOMER2, HOOK2, HOXA5, HOXB3, HOXB7, HOXC4, HP1BP3, HPSE, HR, HRH3, HS3ST3B1, HSPA9, HTATSF1, HTR4, IARS1, ICAM1, IFI30, IFITM10, IFNL2, IFRD2, IFT122, IFT43, IFT54, IFT81, IGF1, IGF2BP3, IGFBP7, IGLL5, IKBKB, IL12RB1, IL16, IL21R, IL2RB, IL4R, ILF3, ILKAP, IMMP2L, ING5, INPP4A, INPP5E, INSR, INTS15, IP6K2, IPO5, IQCK, IQSEC3, IRAK1, IRAK1BP1, ISG15, ISLR2, ITGAL, ITGAM, ITGB2, ITGB3, ITPKB, ITPR1, ITPRIPL2, JAG1, JAK1, JAK3, JMJD1C, KAT6B, KCMF1, KCNE3, KCNJ5, KCNK12, KCNMB1, KCNQ5, KCTD15, KCTD3, KDELR3, KDM4B, KDM6A, KHDC3L, KHDC4, KHDRBS1, KIAA0513, KIAA1217, KICS2, KIF11, KIF18B, KIF2A, KIF9, KLHL20, KLK11, KLK13, KLK2, KLK4, KMT2A, KMT2B, KMT2C, KPNA6, KRT78, LAG3, LAMC3, LAMTOR4, LARP4B, LARS2, LCN10, LCNL1, LCP1, LDHB, LDLRAP1, LEPROTL1, LGALS8, LGR4, LIG3, LILRA2, LIPT1, LLGL1, LMLN, LMX1A, LONP1, LPAR5, LPGAT1, LRATD2, LRBA, LRG1, LRP10, LRP12, LRPPRC, LRRC32, LRRC43, LRRC47, LRRK2, LSM14A, LSM4, LSM7, LTBP1, LTBP3, LUC7L, LUC7L3, LURAP1L, LYN, LYZ, LZTS3, MACROD2, MAEA, MAGEC1, MAN1C1, MAP2, MAP3K19, MAP3K3, MAP4, MAP6, MAP9, MAPK12, MAPK14, MATR3, MBNL2, MCAM, MCC, MCM2, MCM4, MCM5, MCM6, MCM8, MCPH1, MDM2, MDN1, MECR, MED13L, MEGF11, MELK, METTL15, METTL3, MEX3D, MFN2, MGST1, MIA2, MIB2, MKLN1, MKNK2, MKX, MLLT3, MMUT, MNDA, MRPL1, MRPL10, MRPL11, MRPL20, MRPL33, MRPS35, MRTO4, MSH2, MSH6, MSI2, MSN, MTA1, MTDH, MTMR1, MTMR4, MTPAP, MTSS1, MTUS1, MUC12, MUC5AC, MUC5B, MXRA8, MYEF2, MYH11, MYLK2, MYO6, NAA25, NADSYN1, NAP1L1, NAT10, NBEA, NCAM1, NCEH1, NCLN, NCOR2, NDE1, NDNF, NDUFA12, NDUFA13, NDUFA3, NDUFB1, NDUFB7, NDUFC2, NDUFS2, NDUFS7, NELFB, NEMP1, NEO1, NFAM1, NFE2L1, NFIB, NHERF1, NIT2, NKAP, NKAPD1, NKX6-3, NLGN4X, NLK, NLN, NLRP2, NLRP7, NME3, NME7, NNT, NOD2, NOL9, NOP14, NPL, NPR3, NR3C1, NREP, NRG3, NRXN1, NSL1, NSUN7, NTPCR, NTRK3, NUCKS1, NUDT3, NUDT5, NUP133, NUP153, NUP155, NUP37, NUP62, NUP85, NUP88, NUTM1, NXPE1, NXT2, OBSL1, OCIAD1, OCLN, ODF2, OMA1, OPHN1, OSBP2, OSBPL1A, OVGP1, OXSM, P2RX1, P2RX7, PA2G4, PACRGL, PACS2, PADI2, PAFAH1B1, PAK1, PAM16, PAN2, PAPOLA, PAPPA, PARD3, PARVG, PATZ1, PCBD2, PCDHA6, PCMTD2, PDCD6, PDE4DIP, PDGFC, PDIA3, PDIA6, PDK3, PDP2, PDS5A, PDZRN4, PER1, PEX19, PFKP, PHACTR1, PHACTR2, PHB1, PHF2, PHF20, PHF21A, PHLDB1, PHLDB2, PHYHIP, PIANP, PIAS4, PIGC, PIGN, PIK3CB, PIK3R5, PIN4, PIRT, PIWIL2, PKIG, PKLR, PKN3, PKP1, PLAAT3, PLAUR, PLBD1, PLCL1, PLCL2, PLEKHA2, PLEKHA6, PLEKHF1, PLEKHM3, PLK5, PLOD2, PLPP2, PMEPA1, PML, PNKD, PNMA1, POLD3, POLR3K, POLRMT, PPIA, PPM1A, PPP1R14B, PPP2R2B, PPP3CA, PPRC1, PPTC7, PRC1, PRDM12, PRDM15, PRELP, PRKAR2A, PRKCA, PRKCSH, PRKD2, PRKDC, PRKG1, PRODH2, PRPF38B, PRPF6, PRPH2, PRR11, PRR13, PRR5, PRRC2B, PRRC2C, PRSS21, PRSS33, PRSS8, PRTFDC1, PSAPL1, PSMA4, PSMB4, PSMB9, PSMD10, PSMD2, PSMD4, PSMD8, PSME3, PSMG4, PTBP3, PTCD3, PTEN, PTK6, PTN, PTPN1, PTPRC, PTPRG, PTPRK, PTPRN2, PTPRO, PURB, PUS7, PVR, PXDC1, PXYLP1, QTRT1, RAB21, RAB28, RAB6B, RABGAP1L, RANBP1, RAP1A, RAP1GAP2, RAPGEF2, RARB, RASEF, RASL12, RASSF2, RASSF3, RAVER2, RBBP6, RBBP8, RBFOX2, RBM10, RBM18, RBM25, RBM39, RBM8A, RBMS1, RBMX, RBMX2, RC3H1, RC3H2, RCAN1, RCC2, REEP5, REX1BD, RFK, RFTN1, RFX3, RFX5, RGMB, RGS10, RHAG, RHOC, RHOH, RIMS2, RLBP1, RMI2, RNASEH2A, RNASEH2C, RND3, RNF125, RNF135, RNF144A, RNF187, RNF213, RNPEP, RO60, RPH3A, RPL35, RPL35A, RPL39L, RPS21, RPS6KA2, RPS6KC1, RPS7, RPSA, RRBP1, RREB1, RRN3, RRP15, RSRP1, RTN4R, RTP4, RXRA, RYK, S100A12, S1PR3, SAC3D1, SAE1, SAMD12, SAMD4A, SART3, SASH1, SATB1, SATB2, SAXO1, SBF2, SBNO2, SBSPON, SCAI, SCD5, SCIN, SCTR, SDF4, SDHAF2, SDK2, SEC16B, SEC24A, SEC63, SEMA4G, SEPHS1, SERPINA1, SETD6, SEZ6L2, SF3B1, SHC1, SHISA2, SHISA8, SHQ1, SHROOM3, SIGLEC9, SKAP2, SKIC8, SLC16A7, SLC1A7, SLC22A23, SLC22A7, SLC25A16, SLC25A5, SLC27A3, SLC28A1, SLC2A3, SLC2A4RG, SLC36A1, SLC37A1, SLC4A1, SLC4A8, SLC67A1, SLC7A1, SLC7A8, SLC8A1, SLC9A6, SLC9D1, SLF2, SLIT2, SLTM, SMAD1, SMARCA2, SMARCA4, SMARCC1, SMC5, SMIM13, SMOX, SMPDL3B, SMURF2, SNCA, SNCAIP, SNRNP25, SNRPF, SNRPG, SNX1, SNX12, SOCS7, SON, SORT1, SOX1, SOX13, SPARC, SPEF2, SPEN, SPIN3, SPPL3, SPRED2, SPSB1, SPTA1, SRGAP3, SRRM2, SRSF7, SSR2, ST14, ST3GAL6, ST8SIA3, STAB1, STAG2, STAT5A, STAT5B, STEAP4, STK3, STOM, STON2, STOX2, STRN, STX16, STX6, STX8, SUFU, SULT1A1, SUMF1, SV2C, SWAP70, SYK, SYNCRIP, SYNE1, SYNGR2, TACC3, TACR2, TAF1, TAF4, TAF9B, TALDO1, TBC1D5, TBL1X, TBX5, TCEA2, TCEA3, TCF3, TCF4, TCL1A, TDRKH, TECPR1, TEK, TENT4A, TENT5A, TERF1, TEX264, TFAP2A, TFDP2, TGM3, TGM7, THBD, THEMIS2, THOC2, TIAM2, TIPIN, TJP1, TKT, TLR8, TMC6, TMC8, TMEM129, TMEM14B, TMEM163, TMEM185A, TMEM192, TMEM235, TMEM248, TMEM260, TMEM41B, TMEM50A, TMEM68, TMEM97, TMOD1, TNFAIP2, TNFRSF13C, TNKS, TNPO1, TNRC6A, TNRC6B, TNS1, TOB2, TOMM20, TOMM5, TOR1AIP1, TPK1, TPM4, TPST2, TPX2, TRA2A, TREML4, TRIM2, TRIM29, TRIM5, TRIM50, TRIM56, TRIO, TRIQK, TRMT10A, TRMT2B, TRPM6, TRPV2, TSC2, TSN, TSPAN18, TSPAN7, TSR3, TTBK1, TTC27, TTLL7, TTPAL, TUBGCP6, TUSC1, TXNDC2, TXNL1, TYROBP, U2SURP, UBAC1, UBALD2, UBE2D2, UBE2I, UBE2J2, UBE2K, UBE2Q1, UBXN8, UCKL1, UCMA, UHRF1, UNC13B, UPF3A, UPK1B, UQCC3, UQCR11, USH1C, USP14, USP31, USP33, USP42, USP6, USP7, UTRN, UVSSA, VAPB, VIPR1, VIT, VKORC1L1, VPS37B, VPS51, VRK1, VTA1, VWA1, WDFY3, WDFY4, WDR4, WDR41, WDR6, WDR62, WDR70, WDR83OS, WDR86, WIPI2, WNT5A, WWC3, WWTR1, XPOT, YEATS4, YES1, YY1, ZBED6, ZBTB44, ZC3H12D, ZC3H4, ZCCHC14, ZCCHC2, ZDHHC14, ZDHHC2, ZNF169, ZNF182, ZNF232, ZNF26, ZNF273, ZNF281, ZNF292, ZNF3, ZNF367, ZNF419, ZNF420, ZNF432, ZNF479, ZNF500, ZNF503, ZNF507, ZNF536, ZNF551, ZNF559, ZNF638, ZNF678, ZNF709, ZNF717, ZNF738, ZNF75D, ZNF789, ZNF800, ZNF81, ZNF827, ZNF843, ZNHIT1, ZNHIT3, ZNRF3, ZSCAN10
